Source: Rummagene, which extracts columns of genes from supplementary tables. Genes are given as human symbols even where the study used another organism, and not in the table's order.

Genes (22): ADI1 AHCYL1 BCAT1 CTH DLD ENOPH1 GCLC GCLM GPX4 GSS HMOX1 KEAP1 MAOA MDH1 MRI1 NQO1 PHGDH PSAT1 PSPH SDSL SHMT2 TXNRD1
Column: ADVS-11-2401399-s001.docx-1-Primer_name

Genes (18): ALKBH5 FTO HNRNPC HNRNPD IGF2BP1 IGF2BP2 IGF2BP3 METTL14 METTL3 SRRM1 VIRMA WTAP YTHDC1 YTHDC2 YTHDF1 YTHDF2 YTHDF3 ZC3H13
Column: ADVS-11-2401399-s001.docx-2-Primer_name

Genes (98): ABCB6 AGL AK3 AKR1A1 ALDH7A1 ALDH9A1 ALG1 AURKA B3GALT6 B3GAT3 B4GALT1 B4GALT4 BPNT1 CAPN5 CASP6 CDK1 CLN6 COG2 COPB2 CTH CUX1 CYB5A DLD DSC2 EGFR ERO1A FAM162A FKBP4 G6PD GALE GALK1 GALK2 GCLC GFPT1 GFUS GLRX GMPPA GMPPB GNE GNPDA1 GOT1 GOT2 GPC3 GUSB GYS1 HDLBP HK2 HS2ST1 HSPA5 IDH1 KIF20A KIF2A LHPP MDH1 ME1 ME2 MET MIF MOCS2 MPI NASP NSDHL NT5E P4HA1 P4HA2 PC PFKFB2 PFKP PGAM1 PGAM2 PGK1 PGLS PGM2 PHKA2 PKM PKP2 PLOD1 PLOD2 PMM2 PPIA PSMC4 PYGB PYGL RABGAP1L RARS1 RPE SAP30 SDHC SLC16A3 SLC25A10 SLC25A13 SLC37A4 SOX9 TALDO1 TMPO TPI1 TXN UGP2
Column: ADVS-11-2401399-s002.xlsx-Figure_1-1C

Genes (23): ADI1 BCAT1 CTH DLD ENOPH1 GCLC GCLM GPX4 GSS HMOX1 KEAP1 MAOA MDH1 MRI1 NQO1 PCK2 PHGDH PSAT1 PSPH SDSL SHMT1 SHMT2 TXNRD1
Column: ADVS-11-2401399-s002.xlsx-Figure_S6-serine

Paper: PMC11633555
